Paper: PMC7787649
Source: Rummagene, which extracts columns of genes from supplementary tables. Genes are given as human symbols even where the study used another organism, and not in the table's order.

Column: 11356_2020_Article_11443.nxml--Unnamed_0
Caption: with the ANP (Table 5). The fuzzy weighted decision matrix is presented in Table **8**  Weighted evaluation matrixC1C2C3C4C5C6C7C8C9C10C11C12C13C14C15C16C17
Genes (10): C12orf57, C2, C3, C4A, C5, C6, C7, C9, PLAC8, SUPT20H
